Paper: PMC10951402
Source: Rummagene, which extracts columns of genes from supplementary tables. Genes are given as human symbols even where the study used another organism, and not in the table's order.

Column: 42003_2024_5923_MOESM6_ESM.xlsx-Sheet1-Unnamed_1
Genes (58): ARRB1 ARRB2 BCL2 BOC BTRC CCND1 CCND2 CDON CSNK1A1 CSNK1A1L CSNK1D CSNK1E CSNK1G1 CSNK1G2 CSNK1G3 CUL1 CUL3 DHH DISP1 DYRK1A DYRK1B EFCAB7 EVC EVC2 FBXW11 GAS1 GLI1 GLI2 GLI3 GPR161 GRK2 GRK3 GSK3B HHAT HHIP HIPK1 HIPK2 HIPK3 IQCE KIF3A KIF7 LRP2 MEGF8 MGRN1 MOSMO PRKACA PRKACB PTCH1 PTCH2 SCUBE2 SHH SMO SMURF1 SMURF2 SPOP SPOPL SUFU ULK3

Column: 42003_2024_5923_MOESM7_ESM.xlsx-overlapping_genes-Supplementary_Data_5_Related_to_Figure_6_Overlapping_differentially_expressed_genes_with_SFARI_database; 42003_2024_5923_MOESM7_ESM.xlsx-overlapping_genes-Unnamed_1; 42003_2024_5923_MOESM7_ESM.xlsx-overlapping_genes-Unnamed_3; 42003_2024_5923_MOESM7_ESM.xlsx-overlapping_genes-Unnamed_4
Genes (947): ABAT ABCA10 ABCA13 ABCA7 ACE ACHE ACTB ACTL6B ACTN4 ACY1 ADCY3 ADCY5 ADK ADNP ADORA2A ADRB2 ADSL ADSS2 AFF2 AGAP1 AGAP2 AGBL4 AGO1 AGO2 AGO3 AGO4 AHDC1 AHI1 AHNAK AKAP9 ALDH1A3 ALDH5A1 ALG6 ANK3 ANKRD11 ANKRD17 ANKS1B ANXA1 AP1S2 AP2S1 APBA2 APBB1 APH1A ARHGAP11B ARHGAP32 ARHGAP5 ARHGEF10 ARHGEF9 ARID1B ARID2 ARNT2 ARX ASAP2 ASH1L ASPM ASTN2 ASXL3 ATP10A ATP1A1 ATP1A3 ATP2B2 ATP6V0A2 ATRX AUTS2 AVPR1A AVPR1B BAZ2B BBS4 BCAS1 BCKDK BCL11A BCORL1 BICDL1 BICRA BIRC6 BRAF BRCA2 BRD4 BRINP3 BRSK2 BRWD3 BST1 BTAF1 BTRC C12orf57 C15orf62 C4B CACNA1A CACNA1B CACNA1C CACNA1D CACNA1E CACNA1G CACNA1H CACNA1I CACNA2D1 CACNA2D3 CACNB1 CACNB2 CADM1 CADM2 CADPS CADPS2 CAMK2A CAMK2B CAMK4 CAPN12 CAPRIN1 CASK CASZ1 CC2D1A CCDC88C CCDC91 CCNG1 CCNK CCSER1 CCT4 CD276 CD99L2 CDC42BPB CDH10 CDH11 CDH13 CDH22 CDH8 CDH9 CDK13 CDK19 CDK8 CDKL5 CDON CECR2 CELF2 CELF4 CEP135 CEP290 CEP41 CGNL1 CHAMP1 CHD1 CHD2 CHD3 CHD7 CHD8 CHKB CHM CHMP1A CHRM3 CHRNA7 CIB2 CIC CLASP1 CLCN4 CLIP2 CLN8 CLTCL1 CMIP CMPK2 CNKSR2 CNOT1 CNOT3 CNR1 CNTN3 CNTN4 CNTN5 CNTN6 CNTNAP2 CNTNAP3 CNTNAP4 CNTNAP5 COL28A1 CORO1A CPEB4 CPT2 CPZ CREBBP CSDE1 CSMD1 CSNK1E CSNK1G1 CSNK2A1 CSNK2B CTCF CTNNA2 CTNNA3 CTNNB1 CTNND2 CTTNBP2 CUL3 CUL7 CUX1 CUX2 CYFIP1 CYP27A1 DAGLA DCC DDC DDHD2 DDX23 DDX3X DEAF1 DENR DEPDC5 DHCR7 DHX30 DIP2A DIP2C DIPK2A DISC1 DIXDC1 DLG1 DLG2 DLG4 DLGAP1 DLGAP2 DLGAP3 DLL1 DLX2 DLX3 DLX6 DMD DMPK DMWD DMXL2 DNAH10 DNAH17 DNAH3 DNER DNMT3A DOCK1 DOCK4 DOCK8 DOLK DPP10 DPP3 DPP4 DPP6 DPYD DPYSL2 DPYSL3 DRD1 DRD2 DSCAM DST DUSP15 DVL3 DYDC2 DYNC1H1 DYRK1A EBF3 EEF1A2 EFR3A EGR3 EHMT1 EIF3G EIF4E EIF4G1 ELAVL2 ELAVL3 ELOVL2 ELP2 ELP4 EMSY EN2 ENPP1 EP300 EP400 EPC2 EPHB2 EPPK1 ERBIN ERG ERMN ESR2 ESRRB ETFB EXOC3 EXOC5 EXOC6 EXOC6B EXT1 FABP5 FAN1 FAT1 FBN1 FBRSL1 FBXO11 FBXO33 FEZF2 FGF13 FGF14 FGFR1 FHIT FMR1 FOXG1 FOXP1 FOXP2 FRG1 FRK FRMPD4 FXN GABBR2 GABRA3 GABRA4 GABRB2 GABRB3 GABRG3 GALNT10 GALNT13 GALNT14 GALNT2 GALNT8 GAS2 GATM GBE1 GDA GFAP GGNBP2 GIGYF1 GIGYF2 GLIS1 GLO1 GLRA2 GNAI1 GNAS GNB1L GNB2 GPC4 GPC6 GPD2 GPHN GPR37 GPR85 GPX1 GRIA1 GRIA2 GRIA3 GRID1 GRID2 GRID2IP GRIK2 GRIK3 GRIK4 GRIK5 GRIN1 GRIN2A GRIN2B GRIP1 GRM5 GRM7 GTF2I GUCY1A2 H1-4 H2BC11 HCFC1 HCN1 HDAC4 HDAC8 HDLBP HECTD4 HECW2 HEPACAM HERC1 HERC2 HIVEP2 HIVEP3 HLA-A HLA-B HLA-DPB1 HLA-G HMGN1 HNRNPD HNRNPF HNRNPH2 HNRNPK HNRNPR HNRNPU HNRNPUL2 HOMER1 HOXA1 HRAS HS3ST5 HTR1B HUWE1 HYDIN ICA1 IGF1 IL1RAPL1 IL1RAPL2 ILF2 IMMP2L INPP1 INTS1 INTS6 IQGAP3 IQSEC2 IRF2BPL ITGB3 ITPR1 ITSN1 JARID2 JMJD1C KANK1 KANSL1 KAT2B KAT6A KAT6B KATNAL1 KATNAL2 KCNA2 KCNB1 KCNC1 KCND2 KCND3 KCNJ10 KCNMA1 KCNQ2 KCNQ3 KCNS3 KCTD13 KDM1B KDM3B KDM4B KDM4C KDM5A KDM5B KDM5C KDM6A KDM6B KHDRBS2 KIAA0232 KIAA1586 KIF13B KIF14 KIF1A KIF5C KIRREL3 KIZ KLF16 KMT2A KMT2C KMT2E KMT5B KPTN KRR1 LAMA1 LAMB1 LAS1L LDB1 LDLR LEO1 LIN7B LMX1B LNPK LRBA LRFN2 LRFN5 LRP1 LRP2 LRRC1 LRRC4 LRRC4C LZTR1 LZTS2 MACROD2 MAGEL2 MAOA MAOB MAP1A MAPK3 MAPT MARK1 MBD1 MBD3 MBD4 MBD5 MBD6 MBOAT7 MCM4 MCM6 MCPH1 MDGA2 MECP2 MED12L MED13 MED13L MEF2C MEGF10 MEGF11 MEIS2 MEMO1 METTL26 MFRP MIB1 MKX MLANA MNT MRTFB MSANTD2 MSL3 MSRA MSX2 MTF1 MTHFR MTOR MUC12 MUC4 MYH10 MYH9 MYLK MYO16 MYO1E MYO5A MYO5C MYO9B MYOCD MYT1L NAA15 NAALADL2 NACC1 NAV2 NBEA NCAPH2 NCKAP1 NCKAP5 NCOA1 NCOR1 NDUFA5 NEGR1 NEO1 NEXMIF NF1 NFE2L3 NFIA NFIB NFIX NINL NIPA1 NIPA2 NIPBL NKX2-2 NLGN1 NLGN2 NLGN3 NLGN4X NLGN4Y NOVA2 NPAS2 NR1D1 NR2F1 NR3C2 NR4A2 NRCAM NRP2 NRXN1 NRXN2 NRXN3 NSD1 NSD2 NSMCE3 NTNG1 NTNG2 NTRK1 NTRK2 NTRK3 NUAK1 NUDCD2 NUP133 NUP155 NXF1 NXPH1 OCRL OFD1 OPHN1 OTUD7A OTX1 OXTR P2RX5 P4HA2 PACS1 PACS2 PAFAH1B2 PAK1 PAK2 PAPOLG PARD3B PATJ PAX5 PAX6 PBX1 PCCA PCCB PCDH10 PCDH11X PCDH15 PCDH19 PCDH9 PCDHA10 PCDHA11 PCDHA12 PCDHA13 PCDHA2 PCDHA3 PCDHA4 PCDHA5 PCDHA6 PCDHA7 PCDHA8 PCDHA9 PCDHAC1 PCDHAC2 PCM1 PDE1C PDK2 PER1 PER2 PEX7 PHF12 PHF2 PHF21A PHF3 PHF7 PHF8 PHIP PHRF1 PIK3CA PIK3R2 PITX1 PJA1 PLAUR PLCB1 PLCD4 PLXNA3 PLXNA4 PLXNB1 PNPLA7 POGZ POLA2 POLR3A POMGNT1 POMT1 POT1 POU3F3 PPFIA1 PPM1D PPP1R1B PPP1R9B PPP2CA PPP2R1B PPP2R5D PPP3CA PPP5C PREX1 PRICKLE1 PRICKLE2 PRKAR1B PRKCA PRKCB PRKD1 PRKD2 PRKDC PRKN PRPF39 PRR12 PRUNE2 PSD3 PSMD12 PTBP2 PTCHD1 PTEN PTGS2 PTK7 PTPN11 PTPN4 PTPRB PTPRC PXDN QRICH1 RAB11FIP5 RAB2A RAB39B RAB43 RAC1 RAD21 RAI1 RALA RALGAPB RANBP17 RAPGEF4 RASSF5 RBFOX1 RBM27 REEP3 RELN RERE RFX3 RFX4 RFX7 RGS7 RHEB RHOXF1 RIMS1 RIMS2 RIMS3 RIT2 RLIM RNF135 RNF25 RNF38 ROBO2 RORA RORB RPL10 RPS6KA2 RPS6KA3 RSRC1 SAE1 SAMD11 SASH1 SATB1 SATB2 SBF1 SCAF4 SCFD2 SCN1A SCN2A SCN4A SCN8A SCN9A SCP2 SDC2 SEMA5A SERPINE1 SET SETBP1 SETD1A SETD1B SETD2 SETD5 SETDB1 SETDB2 SEZ6L2 SF3B1 SGSH SGSM3 SH3RF3 SHANK1 SHANK2 SHANK3 SHOX SIN3A SIN3B SKI SLC12A5 SLC1A1 SLC1A2 SLC22A15 SLC24A2 SLC25A12 SLC25A27 SLC25A39 SLC27A4 SLC29A4 SLC35B1 SLC38A10 SLC45A1 SLC4A10 SLC6A1 SLC6A3 SLC6A4 SLC6A8 SLC7A3 SLC7A5 SLC7A7 SLC9A6 SLC9A9 SLITRK5 SMAD4 SMARCA2 SMARCA4 SMARCC2 SMC1A SMC3 SMG6 SMURF1 SNAP25 SND1 SNTG2 SNX14 SNX5 SOD1 SON SORCS3 SOX5 SOX6 SPARCL1 SPAST SPEN SPTBN1 SRCAP SRGAP3 SRPRA SRSF11 SSRP1 ST7 ST8SIA2 STAG1 STK39 STX1A STXBP1 STXBP5 STYK1 SUPT16H SYAP1 SYBU SYCE1 SYN1 SYN2 SYNCRIP SYNE1 SYNGAP1 SYNJ1 SYP SYT1 SYT17 TAF1 TAF1C TAF6 TANC2 TAOK1 TAOK2 TBC1D23 TBC1D31 TBC1D5 TBCK TBL1X TBL1XR1 TBR1 TBX1 TCF20 TCF4 TCF7L2 TDO2 TECTA TEK TERF2 TET2 TET3 TFB2M TFE3 THBS1 THRA TLK2 TM9SF4 TMEM134 TMEM39B TMLHE TNRC6B TNS2 TOP3B TRAF7 TRAPPC2L TRAPPC6B TRAPPC9 TRIM23 TRIM32 TRIM33 TRIO TRIP12 TRPC6 TRPM1 TRRAP TSC1 TSC2 TSHZ3 TSLIG3C TSPAN17 TSPAN4 TSPAN7 TSPOAP1 TTI2 TTN TUBGCP5 UBE2H UBE3A UBE3C UBN2 UBR1 UBR5 UIMC1 UNC13A UNC5D UNC79 UNC80 UPF2 UPF3B USH2A USP15 USP45 USP7 USP9X VAMP2 VASH1 VDR VEZF1 VIL1 VPS13B VWA7 WAC WASF1 WDFY3 WDR26 WNK3 WWOX WWP1 XPC XPO1 XRCC6 YEATS2 YTHDC2 YWHAE YWHAG YY1 ZBTB16 ZBTB20 ZBTB7A ZC3H11A ZC3H4 ZFYVE26 ZMIZ1 ZMYM2 ZMYND11 ZMYND8 ZNF18 ZNF292 ZNF385B ZNF462 ZNF517 ZNF548 ZNF559 ZNF626 ZNF713 ZNF774 ZNF804A ZNF827 ZSWIM6 ZWILCH
